Paper: PMC7591262
Source: Rummagene, which extracts columns of genes from supplementary tables. Genes are given as human symbols even where the study used another organism, and not in the table's order.

Column: elife-55694-fig5-figsupp2-data1.xls-comparisonBtwnAggregates-Liu_et_al_201770
Caption: on galactose when carrying empty vector plasmids, but not when carrying both wtf4 plasmids (**Figure 5—figure supplement 2—source data 1**)  Results of a genetic screen of the S. cerevisiae deletion collection to identify genes necessary for survival upon Wtf4 protein expression.Tab 1 is a table of contents describing the rest of the file. The file includes all the genes assayed in the screen and the hits before and after the secondary screen (described in Figure 5—figure supplement 2A). Additional information about the localization of the Wtf4 proteins in the screen hits, the annotated functions of the screen hits and their S. pombe homologs are also provided
Genes (13): CHMP2A, PIK3C3, PIK3R4, RCC1, SLA, TGFBRAP1, VPS16, VPS18, VPS28, VPS36, VPS39, VPS41, VPS8
